Paper: PMC5832860
Source: Rummagene, which extracts columns of genes from supplementary tables. Genes are given as human symbols even where the study used another organism, and not in the table's order.

Column: 41467_2018_3214_MOESM8_ESM.xls-Sheet1-Supplementary_Data_6_Libraries_of_transcription_factors_used_in_previous_publications_to_convert_a_starting_cell_population_to_HSPCs
Caption: lineage potential and engraftment in immunodeficient mice24. More recently, we used a library of 2**6**  Supplementary Data 6
Genes (9): ERG HLF HOXA10 HOXA5 HOXA9 KLF4 MYB RORA SOX4

Column: 41467_2018_3214_MOESM8_ESM.xls-Sheet1-Unnamed_1
Caption: lineage potential and engraftment in immunodeficient mice24. More recently, we used a library of 2**6**  Supplementary Data 6
Genes (26): BCL11A DACH1 ERG FOSB GATA2 GFI1 HLF HOXA10 HOXA5 HOXA9 IRF2 KLF4 LCOR MAFF MECOM MEIS1 MYB NRIP1 RORA RUNX1 SIX5 SOX4 SPI1 SSBP2 TGIF2 ZKSCAN1

Column: 41467_2018_3214_MOESM8_ESM.xls-Sheet1-Unnamed_4
Caption: lineage potential and engraftment in immunodeficient mice24. More recently, we used a library of 2**6**  Supplementary Data 6
Genes (11): ERG GATA2 GFI1B HHEX HLF HOXA10 MEIS1 NKX2-3 NRIP1 PBX1 SSBP2
